Paper: PMC13744386
Source: Rummagene, which extracts columns of genes from supplementary tables. Genes are given as human symbols even where the study used another organism, and not in the table's order.

Column: JBT-40-e71174-s013.xlsx-SwissTargetPredictionResearch_r-Unnamed_1
Genes (94): ACE, ACHE, ADAM17, ADK, ADORA1, ADORA2A, ADORA2B, AGTR1, BCL2A1, CA14, CAMKK2, CBFB, CCKAR, CCKBR, CDK1, CDK4, CDK6, CHEK1, CSNK1A1, CTSA, ECE1, EGFR, EPHA5, F2, F3, F9, FLT4, FUCA1, GAA, GAK, GAPDH, GBA1, GBA2, GLB1, GPR35, GPR55, GRIK1, GRIN1, HCAR2, HK1, HK2, HSPA5, HSPA8, HTR4, IMPDH2, INSRR, IRAK4, JAK2, LCK, LGALS1, LGALS3, MAN1B1, MAN2A1, MAP2K1, MAPK1, MAPK10, MAPK11, MAPK15, MAPK3, MAPK8, MAPK9, METAP2, MME, MMP1, MMP3, MMP8, MTOR, NQO1, OGA, P2RX3, P2RY12, PDE5A, PDGFRB, PFKFB3, PIK3CA, PIN1, PLK1, PRMT7, PTGDR2, PYGL, PYGM, SLC28A2, SLC29A1, SLC2A1, SLC5A1, SLC5A11, SLC5A2, SLC5A4, SYK, TK2, TOP1, TRPV1, UGCG, UPP1

Column: JBT-40-e71174-s013.xlsx-SuperPred-Research_results-Unnamed_8
Genes (130): ABCC1, ABL1, ACHE, ACVRL1, ADAM10, ADORA1, AOC3, APEX1, ATG4B, AURKB, BCL6, BLM, BRD4, C5AR1, CACNA1B, CACNA1H, CAPN1, CARM1, CCNE1, CDC25B, CDK1, CFTR, CHRM1, CHRM2, CHUK, CLK4, CNR2, CPT1B, CTSD, CTSS, CYP3A4, DHODH, DPP9, DUSP3, DUT, EZH2, F13A1, FABP4, FFAR1, FFAR2, FFAR4, GLRA1, GLS, GPR17, GRB2, GRIA2, GRIN1, GRM4, GSTP1, HDAC10, HDAC5, HDAC7, HDAC9, HPGD, HPRT1, HRH3, HSD17B10, HSP90AA1, HSP90AB1, ITGB1, ITK, KDM1A, KDM4A, KDM4C, KIF11, KLF5, KLK1, LDHA, LDHB, LGALS3, LTA4H, MAPK1, MME, NAAA, NAMPT, NFE2L2, NFKB1, NOS2, NOX1, NR1I2, NR3C2, NT5E, NTRK3, P2RX4, P2RX7, P2RY2, PDE3A, PDGFRA, PIK3CB, PIN1, PKN1, PLAT, PRCP, PREP, PRKACA, PRMT1, PRMT6, PRSS1, PSMB1, PSMB2, PTGS1, PTK6, PTPN1, QRFPR, RPS6KA1, S1PR4, S1PR5, SCD, SCN2A, SCN4A, SCN5A, SLC2A1, SLC5A2, SLC6A2, SLC6A3, SLC6A4, SLC6A5, STING1, TACR2, TDP1, TFPI, THRA, TLR8, TMPRSS6, TOP2A, TRIM24, TRPA1, TYRO3, WDR5, ZAP70

Column: JBT-40-e71174-s013.xlsx-DrugBank-Research_results-Unnamed_0
Genes (10): ABCB1, ABCG2, SLC22A8, SLC5A2, SLCO1B1, SLCO1B3, UGT1A3, UGT1A8, UGT1A9, UGT2B7

Column: JBT-40-e71174-s013.xlsx-CTD-Research_results-Unnamed_0
Genes (9): CAT, DDIT3, EIF2AK3, ELF2, HSPA5, IL1B, PRKG1, SLC5A2, SNCA

Column: JBT-40-e71174-s009.xlsx-TTD-Therapeutic_Target_Databas-Unnamed_0
Genes (82): ABCB1, ADORA2B, ALK, ATM, AURKA, AXL, BCL2, BIRC5, CD274, CD55, CD80, CDC25B, CDK1, CDK2, CDK4, CDK6, CDK7, CDK9, CEACAM5, CFH, CHEK1, CTLA4, DLL3, DNASE1L3, DNMT1, DRD2, DUSP1, EGFL7, EGFR, EPCAM, EPHB4, ERBB2, FAP, FGFR1, FNTB, HGF, HSP90B1, IDO1, IGF1R, IL2, KDR, KIT, MAGEA1, MAGEA3, MAGEA4, MAGEC1, MAGEC2, MAP2K1, MAP2K2, MET, MMP2, MMP7, MSLN, MUC1, NOTCH2, NOTCH3, NRAS, P2RY11, P2RY2, P2RY4, P2RY6, PDGFRA, PDGFRB, PIN1, PREP, PTK2B, RET, ROS1, S1PR1, SLC34A2, SMYD2, SSTR2, TIGIT, TLR9, TNFRSF10A, TOP1, TOP2A, TPBG, TUBB, TUBB1, TUSC2, VEGFA

Column: JBT-40-e71174-s009.xlsx-MalaCards_-_Genes_associated_wi-Unnamed_1
Genes (682): ABCA7, ABCB1, ABCC1, ABCC2, ABCG2, ACE2, ACHE, ACTA2, ACY1, ADAM15, ADAM17, ADAM28, ADGRB3, ADIPOQ, AHR, AIF1, AKT1, AKT2, AKT3, ALB, ALDH1A1, ALDH2, ALDOA, ALK, ALOX12, ALOX5, ANGPT1, ANGPT2, ANPEP, ANXA1, ANXA2, ANXA5, AOC3, APAF1, APC, APEX1, API5, ARAF, AREG, ARRB1, ASCL1, ATG7, ATM, ATOH1, ATP2A2, ATP6AP1, ATP6V1B2, ATP6V1D, ATR, AURKA, AURKB, AXL, B2M, BAD, BAK1, BAP1, BAX, BBC3, BCL10, BCL2, BCL2L1, BCL2L11, BCL6, BID, BIRC2, BIRC3, BIRC5, BIRC7, BMP2, BMP4, BPIFA1, BRAF, BRCA1, BRCA2, BSG, BUB1B, CA9, CADM1, CASP1, CASP3, CASP7, CASP8, CASP9, CAV1, CBR1, CBS, CCK, CCL2, CCL5, CCN2, CCNA1, CCNA2, CCNB1, CCND1, CCND3, CCNE1, CCR3, CCR7, CD22, CD226, CD24, CD274, CD40, CD40LG, CD44, CD63, CD74, CD81, CD82, CD8A, CD9, CDC42, CDCP1, CDH1, CDH13, CDH2, CDK1, CDK2, CDK4, CDK5, CDK6, CDKN1A, CDKN1B, CDKN1C, CDKN2A, CDKN2B, CEACAM1, CEACAM5, CEACAM7, CEACAM8, CFH, CFLAR, CFTR, CHD8, CHEK1, CHEK2, CHGA, CHUK, CKB, CLDN7, CLEC4M, COL18A1, COL4A2, COMT, CREB1, CRP, CS, CSF1, CSF2, CSF3, CSNK1A1, CSNK2A3, CST3, CSTA, CT83, CTAG1B, CTCF, CTLA4, CTNNB1, CTNND1, CTSB, CTSD, CTSL, CUL5, CX3CR1, CXADR, CXCL12, CXCL8, CXCR4, CXCR5, CYB5A, CYCS, CYP1A1, CYP1A2, CYP1B1, CYP24A1, CYP2A6, CYP2C19, CYP2D6, CYP2E1, CYP2R1, CYP3A4, CYP3A5, DAPK1, DCK, DDB2, DDR2, DDX5, DHFR, DIABLO, DLEC1, DLK1, DMBT1, DNAH8, DNMT1, DNMT3A, DNMT3B, DPP4, DPYSL5, DRD2, DROSHA, DUSP1, E2F1, EDN1, EFNB3, EGF, EGFR, EGR1, EIF2AK2, EIF4E, ELANE, ELAVL4, ELP4, EML4, ENO1, ENO2, ENPP2, EPCAM, EPHA2, EPHA5, EPHX2, EPO, ERBB2, ERBB3, ERBB4, ERCC1, ERCC6, EREG, ESR1, ESR2, EXO1, EZH2, EZR, F2RL3, F3, FABP4, FADD, FAS, FASLG, FASN, FBXW7, FGA, FGF2, FGF21, FGF9, FGFR1, FGFR2, FGFR3, FHIT, FLT1, FLT4, FN1, FOS, FOXO1, FOXO3, FOXP3, FSCN1, FURIN, FUT4, GADD45A, GADD45B, GADD45G, GAST, GATA2, GATA3, GDF15, GHRL, GJA1, GLI1, GNA11, GNAQ, GNAS, GPR32, GPSM2, GPX4, GRM8, GRP, GSK3B, GSN, GSTA1, GSTM1, GSTM3, GSTP1, H1-0, HBEGF, HDAC1, HDAC9, HDGF, HGF, HIF1A, HJURP, HLA-A, HLA-B, HLA-G, HMGA2, HMGB1, HMOX1, HNRNPA2B1, HOPX, HPGD, HPRT1, HPSE, HRAS, HSF1, HSP90AA1, HSP90B1, HSPA1A, HSPA4, HSPA5, HSPB1, HYAL2, ICAM1, ID1, IDH1, IDH2, IFI27, IFNA1, IFNAR1, IFNB1, IFNG, IFRD2, IGBP1, IGF1, IGF1R, IGF2, IGFBP1, IGFBP2, IGFBP3, IGFBP7, IKBKB, IKBKG, IL10, IL11, IL15, IL16, IL18, IL1A, IL1B, IL1R1, IL2, IL22, IL24, IL25, IL2RA, IL3, IL4, IL6, IL6R, IL7, IL7R, ILK, IQANK1, IREB2, IRF1, IRS1, ITGA2, ITGA2B, ITGA3, ITGA5, ITGA6, ITGA9, ITGAV, ITGB1, ITGB3, JAK3, JUN, KDR, KEAP1, KIT, KITLG, KLF6, KMT2D, KRAS, KRT18, KRT19, KRT20, KRT7, KRT8, LAMA1, LAMA4, LAMA5, LAMB1, LAMC1, LAMC2, LDLR, LEP, LGALS1, LGALS3BP, LIMD1, LOX, LPL, LRP1B, MAGEA3, MAGEA4, MAP2K1, MAP2K2, MAP2K4, MAP3K2, MAP3K8, MAPK1, MAPK14, MAPK3, MAPK8, MAX, MBL2, MCL1, MDM2, MET, MGMT, MIF, MKI67, MLH1, MMP1, MMP10, MMP11, MMP12, MMP13, MMP14, MMP2, MMP3, MMP7, MMP8, MMP9, MPL, MPO, MSH2, MSLN, MSRA, MTAP, MTHFR, MTOR, MTR, MUC1, MUC16, MUC4, MUC5AC, MUC5B, MVP, MXRA5, MYB, MYC, MYCL, MYCN, MYO18B, NAPSA, NBN, NCAM1, NCOR1, NECTIN4, NF1, NFE2L2, NFKB1, NFKBIA, NKX2-1, NMBR, NME1, NNMT, NOD2, NOS2, NOTCH1, NOTCH3, NPM1, NPPA, NQO1, NR4A1, NRAS, NRG1, NRP1, NTRK1, NTRK2, NTRK3, NTS, ODC1, OGG1, PALB2, PARP1, PCNA, PDCD1, PDCD4, PDGFB, PDGFRA, PDGFRB, PDK1, PEBP1, PGBD3, PIK3C3, PIK3CA, PIK3CB, PIK3CD, PIK3CG, PIK3R1, PIK3R2, PKHD1, PKM, PLA2G4A, PLAU, PLAUR, PLCG1, PLK1, POLD1, POLE, POLK, PON1, POSTN, PPARA, PPARG, PPIA, PPP2R1A, PPP2R1B, PRDM14, PRDX1, PRDX6, PRKAA1, PRKACA, PRKCA, PRKCB, PRKCG, PRKCI, PRKN, PSG2, PTEN, PTGER4, PTGES, PTGS1, PTGS2, PTHLH, PTK2, PTK2B, PTMA, PXN, RAC1, RACK1, RAF1, RARA, RARB, RARS1, RASSF1, RB1, RBL2, RBM5, RCVRN, RELA, RELN, RET, RHOA, RHOB, RIOX2, RNH1, ROBO1, ROCK1, ROS1, RPS6KB1, RPSA, RRM1, RUNX1T1, RUNX3, RXRA, RXRB, RXRG, RYR2, S100A2, SAA1, SAT1, SCGB1A1, SCUBE3, SERPINA1, SERPINA3, SERPINB2, SERPINE1, SERPINF1, SETD2, SEZ6L2, SFTPA1, SFTPA2, SFTPB, SFTPD, SHC1, SHH, SIRT1, SIRT3, SKP1, SKP2, SLC2A1, SLC2A3, SLC67A1, SLC6A3, SLFN11, SLMAP, SMAD2, SMAD4, SMAD7, SMARCA4, SMO, SNAI2, SOCS1, SOCS3, SOD1, SOD2, SOS1, SOX2, SP1, SPARC, SPP1, SPTAN1, SRC, SST, SSTR2, STAT1, STAT3, STK11, STMN1, SULT1A1, SYP, TCF7, TCIM, TERT, TFRC, TGFA, TGFB1, TGFBR1, TGFBR2, TGM1, TGM2, THADA, THBS1, THBS2, THY1, TIMP1, TIMP2, TIMP3, TINCR, TK1, TKT, TLE1, TLR4, TLR9, TMEM196, TMPRSS2, TNF, TNFRSF10A, TNFRSF10B, TNFRSF10D, TNFRSF1A, TNFRSF1B, TNFSF10, TOP1, TOP2A, TP53, TP63, TP73, TRAF1, TRAF2, TRAF3, TRAF4, TRAF6, TSC2, TTK, TUBA1B, TUBB, TUBB3, TXN, TYMP, TYMS, U2AF1, UBA7, UCHL1, UGT1A1, UGT1A7, USF2, VCAM1, VDAC1, VEGFA, VEGFC, VEGFD, VIM, VIP, XBP1, XDH, XIAP, XRCC1, YWHAE, YY1

Column: JBT-40-e71174-s007.xlsx-Targets_for_Empaglifloz_5DBs-Unnamed_0
Genes (239): ABCB1, ABCC1, ABCG2, ABL1, ACE, ACHE, ACVRL1, ADAM10, ADAM17, ADK, ADORA1, ADORA2A, ADORA2B, AGTR1, AOC3, APEX1, ATG4B, AURKB, BCL2A1, BCL6, BECN1, BLM, BRD4, C5AR1, CA14, CACNA1B, CACNA1H, CAMKK2, CAPN1, CARM1, CAT, CBFB, CCKAR, CCKBR, CCNE1, CDC25B, CDK1, CDK4, CDK6, CFTR, CHEK1, CHRM1, CHRM2, CHUK, CLK4, CNR2, CPT1B, CSNK1A1, CTSA, CTSD, CTSS, CYP2C19, CYP2D6, CYP3A4, DDIT3, DHODH, DNMT1, DPP9, DUSP3, DUT, ECE1, EGFR, EIF2AK3, ELF2, EPHA5, EZH2, F13A1, F2, F3, F9, FABP4, FFAR1, FFAR2, FFAR4, FLT4, FUCA1, GAA, GAK, GALR3, GAPDH, GBA1, GBA2, GLB1, GLRA1, GLS, GPR17, GPR35, GPR55, GRB2, GRIA2, GRIK1, GRIN1, GRIN2B, GRM4, GSTP1, HCAR2, HDAC10, HDAC5, HDAC7, HDAC9, HK1, HK2, HPGD, HPRT1, HRH3, HSD17B10, HSP90AA1, HSP90AB1, HSPA5, HSPA8, HTR4, IL1B, IMPDH2, INSRR, IRAK4, ITGB1, ITK, JAK2, KCNH2, KDM1A, KDM4A, KDM4C, KIF11, KLF5, KLK1, LCK, LDHA, LDHB, LGALS1, LGALS3, LTA4H, MAN1B1, MAN2A1, MAP2K1, MAPK1, MAPK10, MAPK11, MAPK15, MAPK3, MAPK8, MAPK9, METAP2, MME, MMP1, MMP3, MMP8, MTOR, NAAA, NAMPT, NFE2L2, NFKB1, NOS2, NOX1, NQO1, NR1I2, NR2F2, NR3C2, NT5E, NTRK3, OGA, P2RX3, P2RX4, P2RX7, P2RY12, P2RY2, PDE3A, PDE5A, PDGFRA, PDGFRB, PFKFB3, PIK3CA, PIK3CB, PIN1, PKN1, PLAT, PLK1, PRCP, PREP, PRKACA, PRKG1, PRMT1, PRMT6, PRMT7, PRSS1, PSMB1, PSMB2, PTGDR2, PTGS1, PTK6, PTPN1, PYGL, PYGM, QRFPR, RPS6KA1, S1PR2, S1PR4, S1PR5, SCD, SCN2A, SCN4A, SCN5A, SLC22A8, SLC28A2, SLC29A1, SLC2A1, SLC5A1, SLC5A11, SLC5A2, SLC5A4, SLC6A2, SLC6A3, SLC6A4, SLC6A5, SLCO1B1, SLCO1B3, SNCA, STING1, SYK, TACR2, TDP1, TFPI, THRA, TK2, TLR8, TMPRSS6, TOP1, TOP2A, TRIM24, TRPA1, TRPV1, TYRO3, UGCG, UGT1A3, UGT1A8, UGT1A9, UGT2B7, UPP1, WDR5, ZAP70

Column: JBT-40-e71174-s010.xlsx-B_Filtered_overlap_46-symbol; JBT-40-e71174-s010.xlsx-B_Filtered_overlap_46-ensembl
Genes (46): ABCB1, ABL1, AURKB, BCL6, BLM, BRD4, CBFB, CCNE1, CDK4, CDK6, DDIT3, EGFR, EPHA5, EZH2, FLT4, HDAC10, HDAC5, HDAC7, HDAC9, HSP90AA1, HSP90AB1, ITK, JAK2, KLF5, LCK, MAP2K1, MAPK1, MAPK3, MMP1, MMP3, MMP8, MTOR, NFE2L2, NT5E, NTRK3, PDGFRA, PDGFRB, PIK3CA, PIK3CB, PRKACA, PTK6, SCN4A, SYK, TOP1, TOP2A, TRIM24

Column: JBT-40-e71174-s010.xlsx-C_Reported_genes_scored-symbol
Genes (18): ANXA8, BAX, CASP3, EGFR, EZH2, GAPDH, HSP90AA1, HSP90AB1, IL1B, MAP1LC3B, MAP1LC3B2, MAPK1, MAPK3, MTOR, NFKB1, PPARG, PPARGC1A, SQSTM1

Column: JBT-40-e71174-s012.xlsx-Overlapped_targets-Unnamed_0
Genes (238): ABCB1, ABCC1, ABCG2, ABL1, ACE, ACHE, ACVRL1, ADAM10, ADAM17, ADK, ADORA1, ADORA2A, ADORA2B, AGTR1, AOC3, APEX1, ATG4B, AURKB, BCL2A1, BCL6, BECN1, BLM, BRD4, C5AR1, CA14, CACNA1B, CACNA1H, CAMKK2, CAPN1, CARM1, CAT, CBFB, CCKAR, CCKBR, CCNE1, CDC25B, CDK1, CDK4, CDK6, CFTR, CHEK1, CHRM1, CHRM2, CHUK, CLK4, CNR2, CPT1B, CSNK1A1, CTSA, CTSD, CTSS, CYP2C19, CYP2D6, CYP3A4, DDIT3, DHODH, DNMT1, DPP9, DUSP3, DUT, ECE1, EGFR, EIF2AK3, ELF2, EPHA5, EZH2, F13A1, F2, F3, F9, FABP4, FFAR1, FFAR2, FFAR4, FLT4, FUCA1, GAA, GAK, GALR3, GAPDH, GBA2, GLB1, GLRA1, GLS, GPR17, GPR35, GPR55, GRB2, GRIA2, GRIK1, GRIN1, GRIN2B, GRM4, GSTP1, HCAR2, HDAC10, HDAC5, HDAC7, HDAC9, HK1, HK2, HPGD, HPRT1, HRH3, HSD17B10, HSP90AA1, HSP90AB1, HSPA5, HSPA8, HTR4, IL1B, IMPDH2, INSRR, IRAK4, ITGB1, ITK, JAK2, KCNH2, KDM1A, KDM4A, KDM4C, KIF11, KLF5, KLK1, LCK, LDHA, LDHB, LGALS1, LGALS3, LTA4H, MAN1B1, MAN2A1, MAP2K1, MAPK1, MAPK10, MAPK11, MAPK15, MAPK3, MAPK8, MAPK9, METAP2, MME, MMP1, MMP3, MMP8, MTOR, NAAA, NAMPT, NFE2L2, NFKB1, NOS2, NOX1, NQO1, NR1I2, NR2F2, NR3C2, NT5E, NTRK3, OGA, P2RX3, P2RX4, P2RX7, P2RY12, P2RY2, PDE3A, PDE5A, PDGFRA, PDGFRB, PFKFB3, PIK3CA, PIK3CB, PIN1, PKN1, PLAT, PLK1, PRCP, PREP, PRKACA, PRKG1, PRMT1, PRMT6, PRMT7, PRSS1, PSMB1, PSMB2, PTGDR2, PTGS1, PTK6, PTPN1, PYGL, PYGM, QRFPR, RPS6KA1, S1PR2, S1PR4, S1PR5, SCD, SCN2A, SCN4A, SCN5A, SLC22A8, SLC28A2, SLC29A1, SLC2A1, SLC5A1, SLC5A11, SLC5A2, SLC5A4, SLC6A2, SLC6A3, SLC6A4, SLC6A5, SLCO1B1, SLCO1B3, SNCA, STING1, SYK, TACR2, TDP1, TFPI, THRA, TK2, TLR8, TMPRSS6, TOP1, TOP2A, TRIM24, TRPA1, TRPV1, TYRO3, UGCG, UGT1A3, UGT1A8, UGT1A9, UGT2B7, UPP1, WDR5, ZAP70

Column: JBT-40-e71174-s012.xlsx-String_protein_node_degree-node
Genes (237): ABCB1, ABCC1, ABCG2, ABL1, ACE, ACHE, ACVRL1, ADAM10, ADAM17, ADK, ADORA1, ADORA2A, ADORA2B, AGTR1, AOC3, APEX1, ATG4B, AURKB, BCL2A1, BCL6, BECN1, BLM, BRD4, C5AR1, CA14, CACNA1B, CACNA1H, CAMKK2, CAPN1, CARM1, CAT, CBFB, CCKAR, CCKBR, CCNE1, CDC25B, CDK1, CDK4, CDK6, CFTR, CHEK1, CHRM1, CHRM2, CHUK, CLK4, CNR2, CPT1B, CSNK1A1, CTSA, CTSD, CTSS, CYP2C19, CYP2D6, CYP3A4, DDIT3, DHODH, DNMT1, DPP9, DUSP16, DUSP3, DUT, ECE1, EGFR, EIF2AK3, ELF2, EPHA5, EZH2, F13A1, F2, F3, F9, FABP4, FFAR1, FFAR2, FFAR4, FLT4, FUCA1, GAA, GAK, GALR3, GAPDH, GBA2, GLB1, GLRA1, GLS, GPR17, GPR35, GPR55, GRB2, GRIA2, GRIK1, GRIN1, GRIN2B, GRM4, GSTP1, HCAR2, HDAC10, HDAC5, HDAC7, HDAC9, HK1, HK2, HPGD, HPRT1, HRH3, HSD17B10, HSP90AA1, HSP90AB1, HSPA5, HSPA8, HTR4, IL1B, IMPDH2, INSRR, IRAK4, ITGB1, ITK, JAK2, KCNH2, KDM1A, KDM4A, KDM4C, KIF11, KLF5, KLK1, LCK, LDHA, LGALS1, LGALS3, LTA4H, MAN1B1, MAN2A1, MAP2K1, MAPK1, MAPK11, MAPK15, MAPK3, MAPK8, MAPK9, METAP2, MME, MMP1, MMP3, MMP8, MTOR, NAAA, NAMPT, NFE2L2, NFKB1, NOS2, NOX1, NQO1, NR1I2, NR2F2, NR3C2, NT5E, NTRK3, OGA, P2RX3, P2RX4, P2RX7, P2RY12, P2RY2, PDE3A, PDE5A, PDGFRA, PDGFRB, PFKFB3, PIK3CA, PIK3CB, PIN1, PKN1, PLAT, PLK1, PRCP, PREP, PRKACA, PRKG1, PRMT1, PRMT6, PRMT7, PRSS1, PSMB1, PSMB2, PTGDR2, PTGS1, PTK6, PTPN1, PYGL, PYGM, QRFPR, RPS6KA1, S1PR2, S1PR4, S1PR5, SCD, SCN2A, SCN4A, SCN5A, SLC22A8, SLC28A2, SLC29A1, SLC2A1, SLC5A1, SLC5A11, SLC5A2, SLC5A4, SLC6A2, SLC6A3, SLC6A4, SLC6A5, SLCO1B1, SLCO1B3, SNCA, STING1, SYK, TACR2, TDP1, TFPI, THRA, TK2, TLR8, TMPRSS6, TOP1, TOP2A, TRIM24, TRPA1, TRPV1, TYRO3, UGCG, UGT1A3, UGT1A8, UGT1A9, UGT2B7, UPP1, WDR5, ZAP70

Column: JBT-40-e71174-s012.xlsx-Degree-median_filteration-Filtered_targets_Degree_10; JBT-40-e71174-s012.xlsx-CytoNCA_filteration-Display_name; JBT-40-e71174-s012.xlsx-CytoscapDrug-targes_interaction-Filtered_overlapped_targets
Genes (128): ABCB1, ABCC1, ABCG2, ABL1, ACE, ACHE, ADAM10, ADAM17, ADK, ADORA2A, AGTR1, APEX1, AURKB, BCL2A1, BCL6, BECN1, BRD4, C5AR1, CARM1, CBFB, CCNE1, CDC25B, CDK1, CDK4, CDK6, CFTR, CHEK1, CHRM2, CHUK, CTSD, CTSS, CYP2C19, CYP2D6, CYP3A4, DDIT3, DNMT1, EGFR, EIF2AK3, EZH2, F2, F3, FABP4, GAPDH, GRB2, GRIN1, GRIN2B, GSTP1, HDAC5, HDAC7, HDAC9, HK1, HK2, HPRT1, HSP90AA1, HSP90AB1, HSPA5, HSPA8, IL1B, IMPDH2, ITGB1, ITK, JAK2, KCNH2, KDM1A, KIF11, LCK, LDHA, LGALS3, MAP2K1, MAPK1, MAPK11, MAPK3, MAPK8, MAPK9, MME, MMP1, MMP3, MTOR, NFE2L2, NFKB1, NOS2, NOX1, NQO1, NR1I2, NR3C2, NT5E, P2RX7, P2RY12, P2RY2, PDE5A, PDGFRA, PDGFRB, PFKFB3, PIK3CA, PIK3CB, PLAT, PLK1, PREP, PRKACA, PRMT1, PRMT6, PSMB2, PTGS1, PTPN1, PYGL, PYGM, RPS6KA1, SLC22A8, SLC29A1, SLC2A1, SLC6A3, SLC6A4, SLCO1B1, SLCO1B3, SNCA, SYK, TK2, TLR8, TOP1, TOP2A, TRPA1, TRPV1, UGT1A3, UGT1A8, UGT1A9, UGT2B7, WDR5, ZAP70

Column: JBT-40-e71174-s012.xlsx-Hub_and_measured_targets-HUB_targets_top_10
Genes (10): EGFR, EZH2, GAPDH, HSP90AA1, HSP90AB1, IL1B, MAPK1, MAPK3, MTOR, NFKB1

Column: JBT-40-e71174-s012.xlsx-Hub_and_measured_targets-Experimentally_investigated_targets
Genes (7): ANXA8, BAX, CASP3, MAP1LC3B2, PPARG, PPARGC1A, SQSTM1

Column: JBT-40-e71174-s012.xlsx-String_interactions-node1; JBT-40-e71174-s012.xlsx-String_interactions-node2
Genes (17): ANXA8, BAX, CASP3, EGFR, EZH2, GAPDH, HSP90AA1, HSP90AB1, IL1B, MAP1LC3B2, MAPK1, MAPK3, MTOR, NFKB1, PPARG, PPARGC1A, SQSTM1
